Gene lists read by software from the paper's tables and supplementary files (Rummagene). Names were converted to human gene symbols, whatever the organism studied; row order is not kept.

Genes (6): EDN1, ADRB2, GRK5, ACE, ADRB1, ADRA2C
Column: v1.xml-Table_2-Gene

Paper: PMC3048822
